Paper: PMC6962646 (part 1 of 15)
Source: Rummagene, which extracts columns of genes from supplementary tables. Genes are given as human symbols even where the study used another organism, and not in the table's order.

Column: mmc2.xlsx-StemCell_Genesets_2018-EIF4A1
Caption: (Figure S6C). Direct, pairwise comparison of gene set enrichment analysis (Schwarzer et al., 2017) (**Table S3**)  Table S3. Gene Sets for Gene Set Enrichment Analysis
Genes (103): AAAS, AATF, ABCA13, ABCA5, ABCB1, ABCC8, ABHD2, ACVR2A, AGTRAP, ALAS2, ALPL, AMH, ANXA3, APOC1, ASIC2, BCAM, BEX1, C1QTNF4, C1orf54, CAV2, CD19, CD3G, CD5, CEACAM8, CFD, CLEC1B, COL4A3, CSF1R, CTNNA1, DLG3, DNMT3B, DNTT, FCN1, FFAR2, FXYD6, GASK1B, GBP5, GNAI1, GNLY, GYPB, GZMB, HAT1, HES6, HIP1, HMGB2, IER2, IL6, IL7R, KLRD1, KLRK1, LCN6, LTB, MADCAM1, MAL, MCM5, ME1, MECOM, MICAL1, MMRN1, MS4A1, NCOR2, NELL2, NFAM1, NFATC3, NIPAL2, NRG1, PAM, PDE3B, PDE4B, PDE4D, PF4, PMAIP1, POU2AF1, PPBP, PRG2, PROM1, PRSS57, PTTG1, RDX, RPL13, RPL14, RUBCNL, S100A8, S1PR3, SATB1, SCN2B, SECTM1, SERPINA1, SLC2A10, SLC38A1, SLIT1, SMG1, TASP1, TCF7, TP53BP2, TPPP3, TRIM10, TSC22D2, VCAN, VPREB1, ZBTB46, ZEB1, ZSWIM5

Column: mmc2.xlsx-StemCell_Genesets_2018-AURKB
Caption: (Figure S6C). Direct, pairwise comparison of gene set enrichment analysis (Schwarzer et al., 2017) (**Table S3**)  Table S3. Gene Sets for Gene Set Enrichment Analysis
Genes (109): AASDHPPT, ABCA13, ABCB1, ABCB9, ABCG1, ABCG2, ABHD14A, ADAM15, AHSP, AK2, ALCAM, ANP32A, APOLD1, ARHGAP6, ARRDC4, AVP, BANK1, CADM1, CD2, CD247, CD3D, CD3G, CD48, CD5, CD7, CDC20B, CDK1, CTSG, DACH1, EBF1, EIF5A, ELF4, EMB, ENPP2, EPB42, FBXO3, FCMR, FCN1, FCRL1, FERMT2, FGFBP2, FHIP2A, FPR1, FTH1, G3BP2, GASK1B, HES7, HLA-C, HOXA5, HP, IGFBP7, IL33R, IRAG2, ITGB3, ITK, ITLN1, KIT, KLRF1, KRT18, KRT23, LGALS2, LTB, LTF, LYZ, MCTP1, MKI67, MMRN1, MN1, MPO, MS4A6A, MST1R, MYCT1, MYO16, NCOR2, NHERF2, NPR3, PCNA, PF4, PITX1, PKIB, PLPP3, PPIL6, PPP1R16B, PRSS2, PRSS57, PSMD6, PTPRO, RBPMS, RPS8, RRAGD, RRM2, RSAD2, S100A9, SGK3, SLC4A1, SLC7A7, SMC1A, SNRPN, SRPK3, TBC1D8, TGM2, TSPAN32, USP10, USP7, VCAN, ZFPM1, ZIC1, ZMAT3, ZNF165

Column: mmc2.xlsx-StemCell_Genesets_2018-CCNC
Caption: (Figure S6C). Direct, pairwise comparison of gene set enrichment analysis (Schwarzer et al., 2017) (**Table S3**)  Table S3. Gene Sets for Gene Set Enrichment Analysis
Genes (111): ABCA13, ABCA3, ABCB8, ABCC9, ABHD5, ABHD6, ACOT1, ACSL3, ACSS3, ACVR1B, ADAM12, ADAMTS1, ADAMTS10, ADGRA3, ANK3, APOC1, APOLD1, ARHGDIG, ASXL1, ATP8B4, ATP9A, BMAL1, CCL5, CD163, CD3D, CD6, CD79B, CEBPA, CLGN, CPA3, CPSF2, CRHBP, CRISP3, CSF3R, CSTA, CYGB, CYP1B1, DACH1, DEPDC7, DNM3, EBF1, EDN3, EPX, FHL2, FPR1, FXYD6, G0S2, GBX2, GFRA2, GNLY, GP9, GPHN, GSTM3, GYPB, GZMA, HBA2, HELLS, HLF, ICA1, IGSF6, IL18R1, IL2RB, IL7R, ITK, KLF5, LILRB4, LPAR1, LRFN4, MDH2, ME1, MGST1, MRPL33, MRPL4, MS4A6A, MUSK, MXI1, MYCN, NPAS4, NPDC1, NUSAP1, OLIG1, OSBPL10, P4HTM, PDGFA, PHLDA2, PLA2G4A, PPM1A, PRSS2, PSMB10, RAB27B, RGS9BP, RPL14, S100P, SERPINE2, SETBP1, SFXN3, SH3D19, SIPA1L2, SMC4, SPP1, SPTB, SRPK3, STRA6, TLR4, TRA, TRAF3IP2, TYMS, VOPP1, WFDC1, XPO1, ZFYVE9

Column: mmc2.xlsx-StemCell_Genesets_2018-CDK1
Caption: (Figure S6C). Direct, pairwise comparison of gene set enrichment analysis (Schwarzer et al., 2017) (**Table S3**)  Table S3. Gene Sets for Gene Set Enrichment Analysis
Genes (110): ABCA5, ABCD2, ABCE1, ABCG2, ABI2, ACP3, ACSM3, ADAM22, ADAM33, ADAMTS19, ADAP1, ADARB1, AHSP, AKAP8, AMIGO2, ARX, ASXL1, ATP2C1, BAALC, CCR2, CCR7, CD14, CD163, CD247, CD3D, CDA, CEACAM1, CHST15, CLEC1B, CPA3, CR2, CST7, CTNNBL1, CTSD, DLG3, DOCK4, EGR2, ELANE, EPCAM, ESRP1, FBN1, FEN1, FGF13, FGF3, FNDC3B, FPR1, FSCN1, GASK1B, GATA1, GYPA, GZMB, HGF, IFRD2, IL5RA, JAK3, KANK2, KCNH2, KLRB1, KLRC1, KLRK1, LARP1, LDHB, LY86, MAGED1, MAN1A1, MECOM, MEST, MMP8, MMRN1, MPO, MRPS15, MS4A1, NCAM1, NDN, NELL2, NFKBIZ, NPR3, OXTR, P2RY2, PDIA5, PEX12, PLA2G7, PLPP3, PON2, POU2AF1, PPP1R10, PTPRD, RARRES1, RCN2, RIF1, S1PR5, SELENOS, SIRPA, SIRPG, SLC35D3, ST3GAL5, STK25, TACC3, TANK, TGFBI, THBS1, THY1, TMCC2, TNFRSF13C, TP73, UBE2C, VPREB1, VWF, WFS1, ZBTB16

Column: mmc2.xlsx-StemCell_Genesets_2018-EPRS
Caption: (Figure S6C). Direct, pairwise comparison of gene set enrichment analysis (Schwarzer et al., 2017) (**Table S3**)  Table S3. Gene Sets for Gene Set Enrichment Analysis
Genes (109): ABCA13, ABHD5, ABI3BP, ABLIM1, ACP3, ACTN1, ACTN4, ADAMTS5, ADGRL2, ADH5, AGBL2, AGER, AHCY, AKAP13, ARAP2, ASB13, ASS1, ATP1B1, ATP8B4, B2M, BIRC5, CACNA2D3, CAMK2N1, CAMP, CBFB, CD28, CHI3L1, CHST13, CTSH, CUL1, DLGAP5, ELL3, ERFE, ESAM, EXT1, FCAR, FCMR, FOSB, GATA1, GTF2H1, GYPA, GZMA, HABP4, HDC, HOXA9, HOXC5, HOXC9, HSD3B2, ICOS, IGL, IGLL1, IGSF9B, ITK, KLF5, KLRD1, KLRF1, KRT1, LCP1, LTB, LTBP1, MCM2, MEF2C, MMP2, MMRN1, MNDA, MPEG1, MT2A, MYCN, NDN, NELL2, NXT2, OR6B1, P2RX5, PCGF5, PCSK9, PDLIM5, PDZD2, PEX39, PKLR, PLBD1, PPFIBP2, PRG2, PRMT2IP, PRUNE2, PSMB3, RAB27B, RGS19, RNASE2, S100A12, SDK2, SEC31A, SELP, SERPINA1, SLC4A1, SNRPN, SPIC, SPTBN2, SPX, ST8SIA1, STXBP6, TPH1, TRABD2A, TREM1, TSLIG1, VSIR, VWF, XCL2, ZAP70, ZFYVE9

Column: mmc2.xlsx-StemCell_Genesets_2018-RPL6
Caption: (Figure S6C). Direct, pairwise comparison of gene set enrichment analysis (Schwarzer et al., 2017) (**Table S3**)  Table S3. Gene Sets for Gene Set Enrichment Analysis
Genes (107): ABLIM1, ABLIM3, ACTA2, ADAM19, ADAMTS3, ADAMTS9, ADCY8, ADGRL1, ADHFE1, ADRA2A, AFAP1L1, AGRN, AHNAK, ASPH, ATF3, AURKB, B4GALT6, BAALC, BATF2, BPIFC, CASQ2, CD2, CD28, CD33, CD34, CDC20, CDKN1C, CDKN2A, CHI3L1, CHST2, CLTA, COL5A2, CPVL, DALRD3, DEF8, DIPK1A, EHD2, EIF1AD, ELANE, EMC8, ERICH5, FCMR, GUCY1B1, GUSB, GYPA, HDAC4, HLA-DRB4, HNMT, HOPX, HOXA9, IL10RA, IL18RAP, IL1RAP, IL1RN, IL32, INTS3, ITGB3, ITK, ITPR1, KLF1, KLF5, KLRC1, LAMP5, LAPTM4B, LGALSL, LTBP1, LTF, MCM3, MCM4, MFAP4, MMP9, MPL, MS4A1, MYLK, NDN, NF1, NRP1, NSG2, PNMT, POU2AF1, PROCR, PROK2, PRR5L, RAB20, REC8, SCN3A, SERPINI1, SLC10A4, SLC30A4, SNCA, SOX14, SPNS3, ST3GAL5, TCAF2, TFR2, TGFBI, TLCD4, TLK2, TPX2, TRA, TREM1, UBE2W, UCHL1, WFDC5, XPNPEP2, ZBTB8A, ZFP64

Column: mmc2.xlsx-StemCell_Genesets_2018-KPNA2
Caption: (Figure S6C). Direct, pairwise comparison of gene set enrichment analysis (Schwarzer et al., 2017) (**Table S3**)  Table S3. Gene Sets for Gene Set Enrichment Analysis
Genes (111): ABR, ACADL, ACSL6, ADAM8, ADAMTSL5, ADM, ADPGK, AHCYL2, ALCAM, ALDH1B1, APOE, ARHGAP4, ARHGAP6, ATP1B1, BAX, BCL11A, BCL11B, BLK, BLNK, BMPR1A, C11orf65, C1QTNF4, C1RL, CACTIN, CBX1, CCDC74A, CD27, CD8A, CD9, CD96, CDH23, CDV3, CEBPD, CORO1A, CRHBP, CSF1R, CTSL, DDIT4, EED, EHD2, ELL2, EMCN, FCRLA, FOXL1, FOXP1, FPR2, G0S2, GALC, GIMAP5, GULP1, HIF3A, HOXA9, HOXD4, ICAM4, IFI44L, IL18, IRF8, KCNE5, KCNH2, KLRD1, KLRF1, LARGE1, LILRB4, LY6G6C, MAFB, MECOM, MGLL, MMP2, MMRN1, MS4A6A, MTSS1, NAAA, NCR1, NIN, NKG7, NRP1, NTRK1, OTP, PDE5A, POLE2, POU2AF1, PPP3CC, PROM1, PTGER3, PUS7, PYCARD, RAB27B, RBPMS, RRM1, S100P, S1PR5, SCML4, SELENBP1, SHROOM3, SKAP1, SLC25A1, SPARC, SPINK2, SPNS2, SPTBN1, TCEA2, TMIE, TNFAIP2, TNFRSF21, TNFSF13, TOP2A, TRIM10, UBE2Q2, VSIR, XK, ZBTB46

Column: mmc2.xlsx-StemCell_Genesets_2018-SERPINH1
Caption: (Figure S6C). Direct, pairwise comparison of gene set enrichment analysis (Schwarzer et al., 2017) (**Table S3**)  Table S3. Gene Sets for Gene Set Enrichment Analysis
Genes (107): ACHE, ADAM23, ADPGK, ADRA1A, ADSL, ADTRP, AKAP7, ALAS2, ALDH1A1, ALG13, ALS2CL, APOC2, ARL5C, BCL11B, BEX1, BLNK, CBX7, CCR9, CD160, CD5, CD6, CDH7, CFAP263, CLEC10A, CMTR2, CPA3, CSF3R, CXCL8, DEFA4, DMKN, DUSP19, EDARADD, EGF, EIF3K, ESAM, FCGRT, FCN1, FCRLA, FGD5, FGL2, GDF15, GMNN, GP1BA, GPR155, GPR37, GPR65, GUCY1B1, HLA-C, HLA-DOB, HOXA9, HP, HPF1, IL32, INO80B, ITGA2B, KCNE5, KIAA1191, KLRC2, KLRD1, LCN2, LYRM1, MAN1A1, METRNL, MFAP4, MMRN1, MS4A1, MS4A3, NCKAP1, NDC80, NT5DC2, NTN3, PLA2G7, PPP1R10, PRAM1, PRF1, PSAP, PTOV1, RBPMS, RSPO2, RUVBL1, S100Z, S1PR3, SELP, SERPING1, SHQ1, SLC9A6, SNCA, SPEN, SPINK2, SSBP2, TAGAP, TAOK1, TEK, TFPI, TFR2, TJP1, TNFSF12, TRAF3IP2, TRAPPC10, TRAT1, TSKU, UNG, WARS1, ZBTB16, ZBTB25, ZBTB42, ZNF75A

Column: mmc2.xlsx-StemCell_Genesets_2018-SSB
Caption: (Figure S6C). Direct, pairwise comparison of gene set enrichment analysis (Schwarzer et al., 2017) (**Table S3**)  Table S3. Gene Sets for Gene Set Enrichment Analysis
Genes (118): ABCA13, ABTB3, ADAMTS3, ADCY9, ADGRG6, ADRA1D, AGPAT2, AGPAT5, AKAP11, ALG3, ALOX5, ALPL, AMIGO2, AMOT, ANKRD16, ARAP2, ARHGEF3, ATP1B1, AUTS2, AVP, BCAT1, BFSP2, CACHD1, CAPN7, CASZ1, CCL5, CD2, CD24, CD38, CEP15, CERS6, CKS2, CNTNAP2, CSF3R, CTRC, DACH2, DCBLD2, DOCK9, DPYSL3, EFCC1, EMCN, ENAH, EPHA5, ETV7, F13A1, F2RL1, FCGR3B, FGFR1, GATA2, GIMAP5, GINS2, GNLY, GPR141, GRB10, GRIA3, GRK3, GUCY1B1, GYPA, HLF, HOXA9, HOXC8, IL18RAP, IL32, ISCA1, ITGB3, ITGB5, JCHAIN, KLRB1, LCK, LILRB3, LTBP1, LYZ, MACROH2A1, MAFB, MCM4, MMP12, MPO, MRPS16, MYL10, NBL1, NELL2, OR51B6, PBX1, PDE7B, PDZK1IP1, PGAM1, PHGDH, PKIG, PKM, PLEKHH3, PLOD2, PLXNA2, PTGES, QPCT, RAG1, RALB, RBPMS, RPS6KA1, RPS6KC1, SCD, SELP, SGK3, SLC16A5, SLC35E3, SOCS2, SPINK2, SPNS3, SSX1, TCF7, TEK, TFPI, TGFBR3, TMEM176A, TNS1, TREM1, TSPO2, VWF, YPEL4

Column: mmc2.xlsx-StemCell_Genesets_2018-POU5F1
Caption: (Figure S6C). Direct, pairwise comparison of gene set enrichment analysis (Schwarzer et al., 2017) (**Table S3**)  Table S3. Gene Sets for Gene Set Enrichment Analysis
Genes (117): ABCG1, ACE, ACY3, ADAM11, ADD2, ADGRG6, ADRA2B, AGR2, AHI1, AK5, AKAP7, ALOX15, ALOX5, AMZ1, ANG, ANKRD22, ANKRD24, ANKRD42, ARL17B, ARX, ASH2L, ATP2A3, B3GLCT, BAALC, BAHCC1, BCLAF1, BLNK, BTC, CAMK4, CAMP, CAT, CD19, CD22, CD300LB, CEBPD, CHD9, CHRDL1, CLMN, CR1, CTNNBL1, DCX, DEXI, DIRAS2, DOCK11, DOCK9, ELOVL7, ELP4, EOMES, ESAM, ETV6, FBP1, FBXL17, FCGR2B, FCN1, FHL1, FYB1, GBP2, GFI1, GIMAP7, GPM6B, GZMA, HBD, HBG2, HBM, HOXA5, HOXC4, HSH2D, HSPD1, IFI30, ITGA2B, ITGB3, ITGB4, LCN2, LRG1, LSM4, LTB, MCM6, MEF2D, MFGE8, MN1, MPL, MS4A1, MTMR9, MYCN, NDRG2, NF2, NR4A2, NUF2, PCSK6, PHACTR3, PLCB1, PLCG1, PPCS, PRTN3, PTGER2, RASGRP3, RGCC, RRM1, S100A8, SCN4B, SIK1, SLC2A1, SLC4A1, SLCO2B1, SORBS3, STX11, TBX21, TIMP3, TKTL1, TLX2, TMCC2, TRA, VCAN, WEE1, WLS, YES1, ZEB2

Column: mmc2.xlsx-StemCell_Genesets_2018-PSIP1
Caption: (Figure S6C). Direct, pairwise comparison of gene set enrichment analysis (Schwarzer et al., 2017) (**Table S3**)  Table S3. Gene Sets for Gene Set Enrichment Analysis
Genes (111): ADAM15, ADRB1, ADRB2, AKT1S1, ALG10B, ALOX5, ANKS3, ANXA3, AP1B1, AQP1, ARHGAP22, ART3, ART4, ASPA, AZU1, BMP2, C2, CCDC6, CCND3, CCNI, CD79B, CKS1B, CLDN5, CLN5, COBL, CRISPLD2, CTSS, DAAM1, DDX39A, DKK1, DNAJA1, DNM3, ENKUR, EPHA4, EVL, FBLN7, FCGBP, FCRL2, FFAR2, FOXM1, FRMD6, GNG11, GYPE, HAP1, HOXA4, HOXA9, HOXB2, HTR1F, ID2, IFI30, IL1R2, ITK, JOSD2, KCNH2, KCNK17, KIR2DS4, KLF4, LAG3, LAPTM4B, LAT, LDHB, LGMN, LILRA5, LYPD1, MAG, MCPH1, MDFIC, MED30, MEFV, MICAL2, MPL, MS4A3, MYBL1, NCOR2, NPY1R, OLIG1, OSBP2, OSER1, PAK3, PAPPA, PDZK1IP1, PLA2G7, PLCG1, POLH, PRDM16, PROM1, PTCRA, PYGL, PYHIN1, RBM38, REC8, RHD, RIPK4, RNF175, RPS3, RYR1, SLC24A3, SMARCD3, SOCS3, SPX, STXBP6, TARP, TGFBR3, TMCC2, TNFRSF19, TNFRSF4, TNIK, TOP2A, TPBG, USP18, WNT9A

Column: mmc2.xlsx-StemCell_Genesets_2018-DDX21
Caption: (Figure S6C). Direct, pairwise comparison of gene set enrichment analysis (Schwarzer et al., 2017) (**Table S3**)  Table S3. Gene Sets for Gene Set Enrichment Analysis
Genes (117): A2M, ACY3, ADAM33, ADGRL4, AGAP1, AIF1L, ALAD, ANKRD22, ANXA2, ANXA3, APBA1, APH1B, APOE, ARFGEF1, ASXL3, ATG12, BCL11B, BMP7, C1QTNF1, CA4, CACNA2D3, CAMP, CCL23, CCL5, CCR1, CCR2, CCR5, CD22, CD3D, CD3G, CD79B, CD8A, CELA2A, CEMIP, CFB, CLEC7A, CLVS2, CNRIP1, COL5A1, CPXCR1, CRMP1, CTSL, DDX39A, DEPP1, DHX37, DLL1, DMP1, DNM3, DNTT, DTL, DUOX2, EMP3, ENPP2, EPB42, EPCAM, F2, FAAH, FCGR2B, FCRL1, FOLR1, GNLY, GOLGA8A, GRK3, GUCY1B1, HBA1, HIPK2, HOPX, IKZF4, IL17RB, IL2RB, ITGA2B, KLF4, KLF9, KLRF1, LAPTM4B, LRRC8B, MAL, MDFIC, MKI67, MRPL15, MS4A6A, MUC1, MYCN, NCAM1, NEK3, NT5C3A, PDGFRB, PHF19, POU4F1, PPP1CC, PTGES, PTGS2, PTPRCAP, RABGAP1L, RCBTB2, RFX6, RNASEL, RYK, SCNN1A, SCPEP1, SKAP1, SLC17A9, SMAGP, SMARCD3, SNCA, STXBP6, TANK, TBL1X, TGFBI, TKTL1, TMEM255A, TNFRSF1B, TRH, VASN, VIM, WNT6, ZRSR2

Column: mmc2.xlsx-StemCell_Genesets_2018-PPAT
Caption: (Figure S6C). Direct, pairwise comparison of gene set enrichment analysis (Schwarzer et al., 2017) (**Table S3**)  Table S3. Gene Sets for Gene Set Enrichment Analysis
Genes (109): ADAM28, ADAMTSL4, ADGRL4, ADM, AFF2, AGRN, AMD1, AMIGO1, ANKRD33B, AOPEP, APBB1, APBB1IP, APOBR, APPL2, ARPP21, ATXN7, B4GALT6, BOK, BST1, C2orf69, CATSPERZ, CD247, CD300C, CD34, CD79A, CEACAM8, CIDEA, CKLF, CPXM1, CRYM, CTHRC1, CYB5A, DLL1, DNM3, ECT2, EIF5, ELOVL7, FECH, FKBP9, FRMD4B, FSTL1, FUCA1, GCSAML, GGCX, GIMAP2, GIMAP4, GNG12, GPNMB, GTF2H2C_2, GUCY1A1, H2BC9, HOXA10, HOXA9, INA, KCNA1, KEL, KLHDC8A, KLRD1, KYNU, LARGE1, LDHB, LDLRAD2, LIPG, LMNA, MAL, MARCKS, MEIS1, MFAP3L, MSLN, MYL4, NCAM1, NCF2, NCOR2, NIPSNAP3A, NR4A2, NRGN, PARP8, PDE4DIP, PIGU, PPP1R2, PRIM1, PSMG1, RHD, RNF213, RPS27L, S100P, SDHB, SERPINH1, SETBP1, SGSH, SLC35D3, SLPI, SMIM7, SOX8, SPIB, SPTBN2, STEAP4, SYNE1, TARP, TEK, TIPE1, TLR5, TMPO, TNFAIP6, VPREB1, VRK1, VTI1A, WNT3, XRCC4

Column: mmc2.xlsx-StemCell_Genesets_2018-HSPA4
Caption: (Figure S6C). Direct, pairwise comparison of gene set enrichment analysis (Schwarzer et al., 2017) (**Table S3**)  Table S3. Gene Sets for Gene Set Enrichment Analysis
Genes (111): AGTPBP1, ALAS1, ALDH1A2, AMH, ANXA3, APOE, APP, ARFGEF3, ARGLU1, ARHGEF10L, ARL4C, BAALC, BCL11B, BKGD, CD247, CD38, CD3G, CD72, CD79A, CD96, CEBPA, CENPF, CLEC1B, COL4A5, CRB3, CYP1B1, DACH1, DACH2, DARS1, DICER1, DMXL2, DSG2, DST, ELANE, ENPEP, EZH1, FAM204A, FANCG, FBXO38, FCRLA, FECH, FHL2, GABBR2, GAS7, GDPD1, GIMAP1, GNAI1, HADHB, HBB, HCAR3, HIF1A, HNRNPL, ID4, IDS, IGF2BP2, IKZF3, JUN, KIF18B, LAPTM4B, LDHB, LEF1, LGALS2, LIFR, LPAR6, LTF, MBP, MET, MMP8, MPDZ, MRPL33, NAP1L1, NAV2, NLRP1, NPR3, P2RY10, PACSIN1, PCED1B, PCNX1, PDE3A, PDE5A, PILRA, PMEPA1, POPDC1, POU2AF1, PPP1R14A, PROCR, PRODH, PTTG1, RBP7, RGS10, RIMBP3C, RNF19B, RPS6KB2, SDHAF3, SELENBP1, SGK1, SKAP1, SLC2A5, SLC6A8, SPINK2, SQLE, TIGAR, TNFRSF13C, TNFRSF25, TOB1, TRAT1, TRIM29, TRPV1, UHRF1, WNT11, ZFP30

Column: mmc2.xlsx-StemCell_Genesets_2018-MAD2L2
Caption: (Figure S6C). Direct, pairwise comparison of gene set enrichment analysis (Schwarzer et al., 2017) (**Table S3**)  Table S3. Gene Sets for Gene Set Enrichment Analysis
Genes (104): ABCA1, ADORA2B, AGTR1, AHNAK, ALOXE3, AMPD1, ANAPC10, ANXA3, ARG2, ARHGAP5, ARID3A, ARMCX3, BCAT1, BHLHE40, BPIFC, CA1, CACNB2, CADPS2, CCDC102A, CD160, CD2, CD24, CD34, CD40LG, CENPU, CKM, CLEC12A, CLEC4D, CMKLR1, CNTN3, CPA3, CPNE8, CST7, DNAJC1, DNTT, DYRK3, EBF1, EIF4A1, ELANE, EMILIN2, F13A1, FAM120A, FBN2, FLOT1, GATA2, GIMAP2, GJA1, GNLY, GP1BA, GPR87, HAS2, HCK, HIF3A, HLF, HOXB5, ITGB3, JCHAIN, KIR3DL3, KLHL1, LRRK2, MEIS1, MN1, MPO, MSRB3, MYC, NACA, NDFIP2, NIT2, OR6X1, PADI2, PBX1, PKIG, PLAC8, PRIM1, PRKAR2B, PROZ, PTGS1, PTPRM, QPCT, RAB27B, RASGRP1, SASH1, SCRN1, SELP, SLC7A11, SLC9A3, SNX22, SOCS2, SPARC, SYT17, TACC3, TARBP1, TET2, TGFB1I1, TGM5, TMEM87A, TNS3, TRIM16, TUBB2A, VASH1, WNT10B, YPEL4, ZNF287, ZSCAN5A

Column: mmc2.xlsx-StemCell_Genesets_2018-CCT8
Caption: (Figure S6C). Direct, pairwise comparison of gene set enrichment analysis (Schwarzer et al., 2017) (**Table S3**)  Table S3. Gene Sets for Gene Set Enrichment Analysis
Genes (112): AHNAK2, ALG10B, ALX3, ANKRD10, APH1B, AQP3, ARHGDIB, ARK2C, ARL6, ART5, ASGR1, ASPRV1, ATAD1, B3GALT1, BAHCC1, BANK1, BEND5, BTNL9, CA1, CALCB, CALN1, CCDC80, CCL4, CD28, CD58, CD79A, CDIP1, CEACAM1, CHRDL1, CLMN, CLYBL, CMKLR1, CNRIP1, CPNE8, CSF3R, DBF4, DEXI, DST, EHD2, EMCN, EVX1, F2R, FAM32A, FST, GNA12, GNAI1, GNAZ, GRK3, GYPE, HCK, HELLS, HES1, HLTF, IFI30, IGSF6, IL10RA, IL1RAPL1, INHBC, ITGA7, KIF22, KIF26A, KXD1, KYAT3, LAPTM4B, LDHB, LEF1, LGALS3, LGALSL, LTBP1, LY9, MEGF6, MPO, MSX2, MTUS1, NPDC1, PALLD, PARP8, PIMREG, POLR2C, PRDM12, PROK2, RGS2, RNASE4, RUNX1T1, SCIMP, SCN3A, SERPINB6, SH3BP2, SIX1, SLAMF1, SLC18A2, SLC24A3, SLC45A3, SP140, SPOCK2, ST18, SYNE2, TAAR9, TFPI, TIPARP, TNFSF13B, TRAT1, TRIM2, TSHR, TSPAN2, TTC7A, UBC, UCHL1, VEGFC, WNT10A, WWTR1, ZNF514

Column: mmc2.xlsx-StemCell_Genesets_2018-LRRN1
Caption: (Figure S6C). Direct, pairwise comparison of gene set enrichment analysis (Schwarzer et al., 2017) (**Table S3**)  Table S3. Gene Sets for Gene Set Enrichment Analysis
Genes (114): ADRB2, ADRM1, AHNAK, AHSP, ALDH1A1, ALDH7A1, ALX4, ANP32B, ANXA3, ARMC8, ARMCX2, ASCL1, ASNS, ATM, ATP2A2, B3GNT5, BACE2, BCL11B, BCL6, BDH1, BEST1, BMX, C1QA, CAVIN2, CD109, CD160, CD34, CD68, CEBPD, CES1, CKB, CLIP4, CPVL, CR2, CTSB, CTSG, CXCL3, CXCL8, DACH1, DNAJA4, DNAJC1, DRC7, DSG2, DTX1, DYRK3, EHD3, EIF4E2, ELOVL7, ERG, FBXO15, FBXO24, FCGRT, FN1, FNDC3B, GALR2, GNA15, GRIN3A, GUCY1A1, HBA2, IFT81, IL1RAP, IL7R, IRF4, IRX1, JTB, KCTD12, KIT, KLRK1, KMO, KRT1, LILRA5, MCM2, MEFV, MEST, MSRB1, MVP, MYH11, NCALD, NFATC3, NUDT7, NUP107, OR8D2, PACSIN1, PACSIN2, PCSK6, PDE4D, PIK3IP1, PKLR, PLPP1, PLXNB2, PRG2, PTGDR, RASGRP1, RCAN3, RFC2, RGS2, SACK1A, SDC1, SGIP1, SIGLEC1, SLAMF1, SMC4, SOCS3, SOX4, TANK, TERF1, TFAP2A, TGIF2, THEM5, TIAM2, TSC1, WNT1, ZAP70, ZNF117

Column: mmc2.xlsx-StemCell_Genesets_2018-ZNF117
Caption: (Figure S6C). Direct, pairwise comparison of gene set enrichment analysis (Schwarzer et al., 2017) (**Table S3**)  Table S3. Gene Sets for Gene Set Enrichment Analysis
Genes (112): ADAM15, ADGRL4, AKAP12, ALDH1A3, ALDH3A2, ALDOC, ANPEP, ARFRP1, ARMCX4, ATP11A, ATP2C1, AZGP1, BEX1, BMPR1A, BST1, C1QB, CCNB2, CCNE1, CCNG1, CCR2, CD19, CD58, CD70, CD72, CFH, CHI3L1, CHN2, CLDN10, CLEC1B, CNTNAP3, CRHBP, CXCL1, CYP24A1, DCUN1D1, DNAJC10, DPH2, DRAM1, DSC2, DST, DUSP3, EARS2, EMID1, EXT1, FCHO1, FN1, FOLR3, GABRR2, GNAS, GZMA, HACD2, HAUS7, HLF, HTR2C, KHDRBS3, LAPTM4B, LILRA5, LPIN1, MAD2L1, MAL, MAMDC2, MAP1A, MED8, MEF2C, MINPP1, MPPE1, MYB, MYL4, NAALAD2, NAE1, NGF, NKG7, P2RX5, PACSIN2, PEX16, PF4V1, PIK3C2B, PIPOX, PKHD1L1, PREX2, PTGDS, RAB32, RABGAP1, RALGPS2, RASA4, RHCE, RHD, RIPPLY3, RORA, RPA2, S100A9, SELL, SGCE, SGPL1, SHROOM1, SLC29A1, SMARCD3, SPOCK2, ST8SIA1, STAT3, TAL1, TBX21, TDRD6, TMEM200A, TMEM204, TMEM40, TRIB2, TUBB6, UROD, VAV2, VWA3B, ZNF114, ZNF81

Column: mmc2.xlsx-StemCell_Genesets_2018-PHF17
Caption: (Figure S6C). Direct, pairwise comparison of gene set enrichment analysis (Schwarzer et al., 2017) (**Table S3**)  Table S3. Gene Sets for Gene Set Enrichment Analysis
Genes (115): ABCA4, ABCC10, ADAP2, ADGRA3, ALPL, AR, ARAP2, ARG1, ARHGAP6, ARMC8, ART4, ASAP2, ASGR2, ATF3, ATP7B, AXL, BAP1, BAZ2A, BEX2, BLK, BMPR1A, C1QC, C3, CAVIN1, CCND3, CD19, CD34, CD3E, CD69, CD82, CDC42SE2, CEBPA, CKAP2L, CLIP4, COL5A1, CSF3R, CST7, DDX3Y, DNTT, DPP7, DRAXIN, EHD2, EPS8, F12, FAT3, FHDC1, FLT3, GBP5, GIMAP4, GJA1, GLRA1, GNA15, GNG11, GRIN1, GYPE, HAPLN3, HAUS1, IFIT1, IL7R, ITK, JAML, KLHL40, KLRK1, LAMP2, LEF1, LRP12, MN1, MPO, MYCT1, NAMPT, NASP, NFKBIA, NR4A2, PBX3, PDZK1IP1, PENK, PHOX2B, PIM1, PLAGL1, PLXDC1, PPIG, PPIL6, PREX2, PRIM2, PRRC2C, PTCRA, PTGS2, PYHIN1, RAB3IL1, RAB44, RGS10, RHOU, RNASE3, RPS6KA5, RTN1, S100A6, SETBP1, SIGLEC14, SORCS3, SOX5, STXBP1, SYNPO2, TFR2, TGFBR2, TIGD6, TM4SF1, TMSB15A, TPM1, TRIM47, TTK, UMODL1, VENTX, VSX2, WFDC2, WNT2

Column: mmc2.xlsx-StemCell_Genesets_2018-ELOVL6
Caption: (Figure S6C). Direct, pairwise comparison of gene set enrichment analysis (Schwarzer et al., 2017) (**Table S3**)  Table S3. Gene Sets for Gene Set Enrichment Analysis
Genes (112): ADAM28, ADGRE1, ADGRG1, ADM, ALOX12, AMPH, APBB2, ARG2, B3GNT5, BASP1, BEND3, BEX1, BOK, C1GALT1C1, C5AR1, CAMP, CCR7, CD33, CD93, CDA, CDK14, CERS4, CIAO3, CKAP2, CLDN7, CRHBP, CSF1R, CTSG, CYTH4, DCBLD2, DDIT4, DNAJA3, DSG2, DTD1, EMP1, ENPP5, F3, FBXO11, FHL2, FPR1, FZD2, GJB3, GNAI1, GUCY1A2, GYPA, GZMH, GZMK, HNRNPUL1, HOXA9, HPGD, HPSE, HSPB1, IDS, IGFL1, IL7R, KLF12, KMO, LCK, LGALS1, LGALSL, LTF, MAGEF1, MANF, MEX3B, MGAT4A, MS4A6A, MTERF1, NAGA, NPY, NRG2, OFD1, OSTF1, OTUD1, PBX1, PF4, PIEZO2, PLAUR, PRC1, PRKG1, PXDN, RAD51AP1, RELCH, RHAG, RHCE, RIPK4, RORA, SFSWAP, SH2D2A, SLA2, SLC25A21, SLC6A15, SLC7A8, SPNS3, SPTA1, TCF7, TCN1, TFR2, THOC3, THYN1, TMEM121, TMEM88, TMIE, TPBG, TRIOBP, TRPM4, TYROBP, USP49, USP7, VSIG10, WNT11, ZCCHC18, ZNF586

Column: mmc2.xlsx-StemCell_Genesets_2018-GAL
Caption: (Figure S6C). Direct, pairwise comparison of gene set enrichment analysis (Schwarzer et al., 2017) (**Table S3**)  Table S3. Gene Sets for Gene Set Enrichment Analysis
Genes (117): ABCC1, ABLIM1, ADPRH, AKAP5, AKR1C3, ALDH5A1, ANO4, ANXA7, APBA2, AQP1, ARHGAP20, ARIH2, ARV1, AURKB, B4GALNT4, BCAR3, BCL2L2, BEND7, BEX3, BFAR, BRAP, BST1, BTBD3, C9orf72, CA6, CAMP, CARD10, CCL2, CCL4L1, CCNB2, CD160, CD3E, CD48, CD96, CES1, CHL1, CRHBP, CRIM1, CRYM, CSF3R, CTLA4, CTTNBP2NL, DBNDD1, DNAJC6, DNTT, EEF1A2, EGFL6, EIF2S3, ETFDH, FCMR, FLNB, FN1, GCNT2, GJA4, GMNN, GNL1, GPA33, GPR65, GUCY1A1, H4C8, HBEGF, HDC, HDGFL2, HPGDS, HSPA2, HYAL2, IKZF3, IL1RAP, ISX, KBTBD11, KCNG1, KLF4, KLK8, LYNX1, MAG, MAP7, MGLL, MIER3, MPEG1, MRC1, MS4A2, MTM1, MUCL3, NACC2, NEURL1B, OBSL1, PCBP3, PF4V1, PPP1CB, PROS1, PRTN3, PTGDR, RAB27B, RFC1, RFC3, RPS20, RTKN2, SCNM1, SERPINB2, SFXN3, SIGLEC14, SLC7A7, SNX9, SOCS2, ST3GAL6, STAT4, TACC1, TEX44, TLR4, TMED4, TNFSF13B, TP73, TWIST1, UVRAG, VAX1, VIPR1, ZEB2

Column: mmc2.xlsx-StemCell_Genesets_2018-RPL4
Caption: (Figure S6C). Direct, pairwise comparison of gene set enrichment analysis (Schwarzer et al., 2017) (**Table S3**)  Table S3. Gene Sets for Gene Set Enrichment Analysis
Genes (104): ACSL6, ADGRE1, ADGRG1, ADRA1A, ALOX12, AMMECR1, ANGPT1, APBB1IP, ARHGAP22, ASAP2, ASB3, ATAD2, B3GNT5, BANK1, BATF2, BHLHE22, BMI1, BTLA, BUB1, CAMP, CARD10, CC2D1A, CCM2, CD34, CD38, CD3E, CDKN1A, CEBPD, CEP85L, CMKLR2, CNTNAP1, COL4A5, CPB1, CSF3R, CTSS, CXCL16, CXCR2, CYLD, DEPTOR, DNAJC6, ECHS1, EDN3, ERMAP, F12, FHL1, GRB10, GRIA2, GSTM5, H2AZ1, HBA1, HDAC1, HPSE, IFITM3, IL12A, ITPR1, KCTD12, LCK, LRP6, LUM, LZTFL1, MAEA, MAPK11, MMP9, MSC, MUC1, NAALADL1, NAB1, NCOR2, NDRG2, NEFH, NEK2, NEO1, NR4A2, NSG2, NTHL1, NUMA1, OTUD7A, P2RX5, PHLDB2, PLEKHA1, PRKCB, PSMA8, PTH2R, PTPN12, RAPGEF3, RBPMS2, RET, SAMD3, SCHIP1, SKAP1, SLC5A10, SLC7A7, SPINK2, STAR, TDRD7, TFRC, TOP1MT, TRAF3IP3, TRAT1, TRIM58, UBE2L6, VAX2, VPREB3, WDR76

Column: mmc2.xlsx-StemCell_Genesets_2018-IGF2BP2
Caption: (Figure S6C). Direct, pairwise comparison of gene set enrichment analysis (Schwarzer et al., 2017) (**Table S3**)  Table S3. Gene Sets for Gene Set Enrichment Analysis
Genes (114): AK2, ALAS2, ALOX15, ANGPT1, ANXA3, APBA2, ASCL1, ATAD3A, BLNK, BRAF, CACNA2D1, CAMK1D, CAMK2D, CCDC90B, CCNF, CCNL1, CCNO, CCR9, CD40, CDC14A, CDKN1A, CDKN2A, CEACAM1, CEACAM4, CHGA, CILK1, CLDN7, CLIC3, COL5A1, CRISP2, CSF2RA, CST3, CTSZ, DACH1, DLGAP5, DNM3, DUSP3, ENTPD3, EPB41L3, ERC1, ETHE1, FHL1, FNBP1, FRMPD4, GAPDHS, GFRA1, GP5, GPNMB, HOXB13, HSPB6, IAH1, IL6, IPO5, ITM2A, JAML, JUP, KANK2, KIF11, KLF1, KLHL14, LANCL3, LRRC61, LY6D, MAF, MDH1, MMP8, MPL, MPP3, MSRB1, MST1, MYLK, N4BP2, NAAA, NEU1, NOG, NOTCH3, NPW, ODAD2, PAPSS2, PASK, PDZK1IP1, PHLDA3, PLXNB2, PNOC, PRKCH, PTGS2, PTPN12, QPRT, RASGRP1, RCSD1, RGS12, RHCE, RORC, RUFY3, S100A12, SGCE, SLBP, SLC4A1AP, SLITRK5, SPRY1, SPX, TERT, TFPI, TM4SF1, TOX, TPM1, UBE2L6, VAX1, VCAN, VSIR, VWF, ZFYVE28, ZNF23, ZNF532

Column: mmc2.xlsx-StemCell_Genesets_2018-CALU
Caption: (Figure S6C). Direct, pairwise comparison of gene set enrichment analysis (Schwarzer et al., 2017) (**Table S3**)  Table S3. Gene Sets for Gene Set Enrichment Analysis
Genes (107): ALOX5, ANK1, ANP32E, ANXA1, AQP1, ASPH, ATF3, ATF4, ATP1B1, AURKB, AUTS2, BCAT1, BEND4, BID, BIRC5, BMAL2, BRD7, CACNA1D, CADPS2, CALHM2, CCNE2, CCNYL1, CCR1, CCR3, CD164, CD19, CD34, CDKN2B, CMKLR1, COL4A5, CRIM1, CTLA4, CTSZ, CYBB, CYSLTR2, DAPK1, DLC1, DTX1, DUSP2, ELAPOR1, EVI5, FCGR3B, FTO, GADD45A, GIMAP5, GLCE, GLRA3, GLT1D1, GNAI1, GUCY1A1, GZMA, HES1, HLA-DQB1, HMGA2, HOPX, HTR1F, IFITM1, IFT74, IRF4, ITPR2, KIR2DL3, LAG3, LDHB, LENEP, LILRA5, LIME1, MEIS1, MFAP3L, MTMR11, MYH9, MYO1D, NIPSNAP1, PASK, PHKA2, PLIN2, POLR2J, POMC, PPP4C, PRAME, PRLHR, PSME4, PTPRO, PYCARD, RASGRF1, RASGRP1, RBPMS2, RHAG, RHBDF1, RNF157, RUNX2, S100A4, SATB1, SEC14L5, SGSM3, SHD, SIGLEC1, SRM, TADA2B, TGFBR3, TMTC2, TNFRSF13C, TRIM73, TUBB2A, USH1G, VCAN, YPEL4, ZNF112

Column: mmc2.xlsx-StemCell_Genesets_2018-KRT18
Caption: (Figure S6C). Direct, pairwise comparison of gene set enrichment analysis (Schwarzer et al., 2017) (**Table S3**)  Table S3. Gene Sets for Gene Set Enrichment Analysis
Genes (114): ACOT11, ACVR1C, ALS2CL, ANKRD33B, ANXA3, ARHGEF37, ARL4C, ARPP21, ASAH1, ASRGL1, ATF7, ATOH1, AURKB, AZU1, BCL2L11, BDH1, CAMK2N1, CASP2, CBX2, CCDC93, CCL4, CCR6, CD177, CD86, CDC42BPB, CDR2, CFH, CLCNKA, COL9A2, CORO2A, CTNNBIP1, CTSZ, DDX5, DDX60, DRC4, DUSP3, EBF1, F2R, FCER1G, FNDC3B, FOXB1, GATA3, GCNT2, GJC2, GOLGA6A, GPR83, GRB10, HSD3B2, ID2, IFITM1, IFITM2, IGLL5, IL2RA, IL7R, ISG20, ITPKA, KLRC3, LAPTM5, LIN7A, LTBP3, MEGF9, MGAT1, MLLT3, MPC1, MYLK, NKIRAS1, NLRC4, NTNG2, P2RX1, PAQR7, PAQR9, PASK, PAWR, PCDH1, PDPN, PGLYRP1, PIK3AP1, PLOD2, PLS3, PPP2CB, PROS1, PVR, RAB11A, RAB30, RB1, RBL1, REC8, RHAG, S100A4, S100A9, SACK1A, SCAF8, SELP, SLC24A3, SLC25A10, SLC7A5, SOCS2, ST6GAL1, SYTL2, TAPBPL, TENT2, TLL2, TNFSF13B, TREML1, TRIB1, TUBB4B, UBR7, UCP3, UHRF1, UNCX, VAPA, VNN1, ZKSCAN4, ZNF500

Column: mmc2.xlsx-StemCell_Genesets_2018-TUBB6
Caption: (Figure S6C). Direct, pairwise comparison of gene set enrichment analysis (Schwarzer et al., 2017) (**Table S3**)  Table S3. Gene Sets for Gene Set Enrichment Analysis
Genes (106): ACSM3, AMIGO1, AQP3, ATIC, ATOH8, ATP11A, B2M, B4GALNT2, BEND4, BLVRB, BTBD10, CAMK1, CARD9, CCDC110, CD19, CD300LB, CD36, CD52, CD83, CDADC1, CDK16, CEACAM1, CLEC7A, CMTM4, CRISP3, CSDE1, CX3CL1, CYP1B1, DLK1, DMKN, DNM3, DNMT3B, DZIP1, EPCAM, ERG, FNBP1, FUCA1, GABRD, GDF11, GHR, GIMAP5, GNLY, GPR18, GRIA3, GTSE1, GYPA, HARS2, HMG20B, HNMT, HOMER3, IL13RA1, IL6ST, JAG1, KCNJ8, KLRK1, KMT2A, LMNA, MAN1C1, MATK, MMP9, MPL, MPZL1, MS4A1, MYO5C, NCF4, NEK2, NLRP1, NOTCH3, PABPC1, PDGFB, PDXP, PLOD2, POLD3, PPP1R16B, PRDM2, PRKCD, PRKCQ, PROK2, PTGDR, RNF152, RUFY3, SDC4, SDF2L1, SEL1L3, SELENOP, SH2B2, SH3BGRL2, SOCS2, SPINK2, SPINT2, SPIRE1, STON2, SYTL4, TAGAP, TAL1, TCEA3, THSD1, TMEM273, TNFSF13B, TPD52, TPRG1L, TXK, TYRO3, VSIR, ZBTB16, ZNF711

Column: mmc2.xlsx-StemCell_Genesets_2018-ZNF43
Caption: (Figure S6C). Direct, pairwise comparison of gene set enrichment analysis (Schwarzer et al., 2017) (**Table S3**)  Table S3. Gene Sets for Gene Set Enrichment Analysis
Genes (106): ACOX3, ADAM23, ANXA1, ARFGEF1, ATN1, ATP5F1C, ATP6V0A4, AVPR1A, BCAS1, BEND2, BEX1, C2CD2, CASD1, CCL23, CCR2, CD33, CD40, CD52, CD79A, CES4A, CFL2, CHD7, CLDN6, CLIC6, CNTFR, CPXM1, CRISPLD2, CXCR5, DAAM1, DALRD3, DDX39A, DIPK2A, DNAJB9, DPYSL2, DSG2, ESAM, FGL2, GAS2L3, GATA3, GFRA1, GNAI1, GNG12, GPM6B, GPR83, GRHL2, GSPT1, HAUS8, HLA-DQB1, HLF, HOXA10, HSPA14, HYOU1, IL10RA, INTS11, ITGA9, KCNH2, KCNK5, KEL, KIF16B, KIF20B, KIR3DL3, KRT18, LALBA, LGALSL, LIMS1, LRG1, MAPK11, MEF2A, MKNK2, MPZ, MSH2, NPAS2, OLR1, P2RY10, PAK1, PCMTD1, PFKFB1, PGAP1, PPP1R16B, PRKCQ, PROM1, PTMS, PXMP2, RAPH1, RASSF4, RDM1, RNASE6, SCHIP1, SEC14L2, SGPP2, SH2D5, SLC4A1, SNCA, SOX4, ST3GAL5, ST6GAL1, STRIP2, TARP, TENT5C, TLR4, TOPBP1, TTC7A, TULP1, VTI1A, XK, YIPF6
